Paper: PMC5721467
Gene lists read by software from the paper's tables and supplementary files (Rummagene). Names were converted to human gene symbols, whatever the organism studied; row order is not kept.

Column: 12860_2017_Article_150.nxml--FLs1_vs_NLSdel
Caption: exception of GAPDH [99] and syndecan-1 [100]. The primer sequences are shown in Table **5**  Primer sequences used for RT-PCR validationGAPDHSDC1DOCK8EGR1NEK11ZNF676CA9COL19A1DACH1EGR2FAPHS6ST3IL2RBPIP5KIBSERPINA3SERPINB4TNRFS9VCAM1ADAMTS5AREGCDK20COL1A2CXCL1ITGA8MMP10PCDH18SULT1B1
Genes (17): CCKAR, PLA2G5, EGR1, EFCAB6, SLC16A4, NEK11, PMFBP1, LMBRD2, LPCAT2, CCDC88C, ZNF676, LSM14B, EHF, CYP3A7, HBG1, DOCK8, CDCP1

Column: 12860_2017_Article_150.nxml--GENE
Genes (25): DACH1, SULT1B1, HS6ST3, PCDH18, CA9, CDK20, IL2RB, ZNF676, DOCK8, FAP, EGR1, SDC1, VCAM1, COL1A2, SERPINA3, GAPDH, NEK11, ADAMTS5, CXCL1, ITGA8, COL19A1, AREG, MMP10, EGR2, SERPINB4
